Gene lists read by software from the paper's tables and supplementary files (Rummagene). Names were converted to human gene symbols, whatever the organism studied; row order is not kept.

Genes (10): ABL1, AKT1, ALK, APC, ATM, BRAF, CDH1, CDKN2A, CSF1R, CTNNB1
Column: 41598_2021_89592_MOESM1_ESM.xlsx-Suppplementary_Table_S1-Gene_List
Caption: 263 amplicons across 56 genes covering pan-cancer mutations of literature-cited clinical relevance (Supplementary Table **S1**)  Supplementary Tables

Genes (10): DDR2, DNMT3A, EGFR, ERBB2, ERBB4, EZH2, FBXW7, FGFR1, FGFR2, FGFR3
Column: 41598_2021_89592_MOESM1_ESM.xlsx-Suppplementary_Table_S1-Unnamed_1
Caption: 263 amplicons across 56 genes covering pan-cancer mutations of literature-cited clinical relevance (Supplementary Table **S1**)  Supplementary Tables

Genes (9): FLT3, FOXL2, GNA11, GNAQ, HNF1A, HRAS, IDH1, IDH2, JAK2
Column: 41598_2021_89592_MOESM1_ESM.xlsx-Suppplementary_Table_S1-Unnamed_2
Caption: 263 amplicons across 56 genes covering pan-cancer mutations of literature-cited clinical relevance (Supplementary Table **S1**)  Supplementary Tables

Genes (10): JAK3, KDR, KIT, KRAS, MAP2K1, MET, MLH1, MPL, MSH6, NOTCH1
Column: 41598_2021_89592_MOESM1_ESM.xlsx-Suppplementary_Table_S1-Unnamed_3
Caption: 263 amplicons across 56 genes covering pan-cancer mutations of literature-cited clinical relevance (Supplementary Table **S1**)  Supplementary Tables

Genes (9): NRAS, PDGFRA, PIK3CA, PTEN, PTPN11, RB1, RET, SMAD4, STK11
Column: 41598_2021_89592_MOESM1_ESM.xlsx-Suppplementary_Table_S1-Unnamed_4
Caption: 263 amplicons across 56 genes covering pan-cancer mutations of literature-cited clinical relevance (Supplementary Table **S1**)  Supplementary Tables

Genes (6): SMARCB1, SMO, SRC, TP53, TSC1, VHL
Column: 41598_2021_89592_MOESM1_ESM.xlsx-Suppplementary_Table_S1-Unnamed_5
Caption: 263 amplicons across 56 genes covering pan-cancer mutations of literature-cited clinical relevance (Supplementary Table **S1**)  Supplementary Tables

Genes (34): AKT1, ALK, APC, ATM, BRAF, CDKN2A, CTNNB1, DNMT3A, EGFR, ERBB2, ERBB4, FBXW7, FGFR1, FGFR2, FGFR3, FLT3, GNA11, GNAS, IDH1, IDH2, JAK2, KDR, KIT, KRAS, MET, NRAS, PIK3CA, PTEN, RB1, RET, SMAD4, STK11, TP53, VHL
Column: 41598_2021_89592_MOESM1_ESM.xlsx-Supplementary_Table_S2-Unnamed_7
Caption: 263 amplicons across 56 genes covering pan-cancer mutations of literature-cited clinical relevance (Supplementary Table **S1**)  Supplementary Tables

Genes (5): ALK, BRAF, EGFR, ERBB2, KRAS
Column: 41598_2021_89592_MOESM1_ESM.xlsx-Supplementary_Table_S3-Gene
Caption: 263 amplicons across 56 genes covering pan-cancer mutations of literature-cited clinical relevance (Supplementary Table **S1**)  Supplementary Tables

Paper: PMC8144209
